Gene lists read by software from the paper's tables and supplementary files (Rummagene). Names were converted to human gene symbols, whatever the organism studied; row order is not kept.

Genes (758): CHP2, CSNK1E, FGF14, PPM1D, MRE11, IGFBP3, MYC, CDKN2D, CCNE1, PLA2G2F, MAPKAPK5, CSNK1A1L, GTSE1, MAP3K6, MAPK8, G6PC1, RFC5, FZR1, RFC4, FZD2, E2F4, PKMYT1, RIPK1, MAPK8IP3, CCNB1, PLA2G2D, PPM1A, PRKAR2B, CASP9, RPS6KA6, BIRC2, CDC25B, APH1A, MAP4K3, SMC1A, PPP2R5A, ULK1, DTX3L, MAPK13, MAP2K1, MAD2L2, WEE1, CACYBP, ORC4, PLA2G2A, ROCK2, RICTOR, CACNA2D2, STK4, MAP3K20, ID1, CDC16, BCL6, EIF4E, RBPJ, TAOK1, PRKAA1, ACVRL1, ID2, ANAPC10, MAP3K11, CACNA1F, IFNG, WNT3A, AMHR2, FGF2, CASP10, KRAS, WNT1, CIRSR, BMPR2, CHUK, CAB39, DFFA, DUSP10, PMAIP1, FGF3, PPP2R5D, TAOK2, CCND3, NF1, TNFRSF10D, RAF1, PIK3CA, E2F3, MLH3, PPP2R5E, IRAK4, CACNG6, MAP3K3, NCOR2, YWHAG, IRAK1, SOS1, CDK4, PPP3CB, PPP3CA, JUND, CCNB3, AXIN1, CTBP2, SMAD9, GDF5, BCL2L1, CCND1, PGF, EIF4EBP1, FGF9, BUB1B, ENDOD1, CDC14A, PRKAA2, FGF12, DVL3, MMP7, FOSL1, DVL2, SNW1, CDC14B, FGF17, EIF4E1B, DDB2, NUMB, MAPK9, BMP8A, CACNB1, TRAF2, RBPJL, RRAS2, MFNG, ORC1, POLD3, MAP4K1, BBC3, RPA4, THBS1, TCF7L2, CACNG4, LTBP1, MCM7, ELK1, GRB2, STK3, CSNK1G1, HDAC2, HES1, PIK3CG, MAP4K2, MLST8, MAP3K4, PDPK1, TGFBR2, MAPK7, CACNA1G, MAP3K2, CASP6, RBX1, RASA1, E2F1, NGF, PPP3R1, MAPK14, GADD45G, RELB, TAOK3, PAK1, NTF4, FBXW11, PTEN, MAP2K4, PPP2R5B, MAP4K4, CCNB2, RAD21, FRAT2, FOS, NFKB2, ATM, MCM2, ID4, BRAF, BCL2L11, NR4A1, WNT9A, JMJD7-PLA2G4B, IRAK2, PERP, LRP6, SOD2, IL1R2, LEFTY1, ACVR2A, NFKB1, DLL1, PIK3CB, FGF7, DUSP3, AKT3, RFNG, MAPKAPK2, TNF, GSK3B, CDC20, HSPA1L, PTTG2, FGFR3, STMN1, CACNG5, RFC1, SKP1, IKBKG, FGF16, PPP2R1B, THBS3, YWHAB, CFLAR, DTX2, PLA2G2E, ANAPC13, PLA2G2C, XPO1, CRKL, INHBB, PLA2G12A, DAXX, DTX4, MAPK1, THBS4, SESN3, PPP3CC, GNA12, PRICKLE2, CSNK2A1, JAG1, FGF8, TNFRSF1A, PSENEN, STAG2, HSPA6, CACNG8, DUSP5, FGF21, FGF20, MDM4, FZD4, BUB3, DUSP8, MAD1L1, SRF, TSC1, PRKAR1B, ATF4, LAMTOR3, BID, WNT16, GNG12, ANAPC2, RAD50, CREBBP, DAAM2, CCNE2, CXXC4, CACNA1C, PIK3CD, ADAM17, SFRP2, BMP2, PTPRR, SMC3, ZFYVE16, TNFRSF10A, CTNNBIP1, CDK2, SMAD5, WNT5B, CTNNB1, RASGRP3, XIAP, APC, WNT2B, CACNA2D4, XRCC5, RUVBL1, POLD2, LFNG, RCHY1, ESPL1, ANAPC4, NCSTN, ORC6, CSF2RB, WEE2, MAML1, TP53I3, RAP1A, DDIT3, MCM6, SERPINB5, RPS6KA1, PRKDC, MAPK12, IL3RA, STAG1, PLA2G12B, NKD2, SFN, AKT2, ULK2, FGF5, SESN2, CYCS, NODAL, BAD, AIFM1, FLNC, RELA, DBF4, RASGRP1, ACVR2B, FZD9, SMAD1, PRICKLE1, FEN1, ULK3, NHEJ1, CDKN1C, MAP3K14, VEGFB, CACNA1E, MAD2L1, EXO1, DVL1, SMURF1, TAB1, HRAS, PIK3R3, SP1, TRADD, ANAPC1, TBL1X, PPM1B, FGF22, NTRK1, RRM2B, RB1, WNT7A, MAP2K2, YWHAH, CDKN1A, IL1R1, CER1, BIRC3, NLK, MAP3K13, PIK3R5, MAP2K6, RASA2, HSPB1, PLCB3, RPA2, GDF6, RAN, WNT9B, DUSP9, COMP, CCND2, WNT5A, MSH6, EIF4E2, MAP2K7, YWHAQ, TGFBR1, CDC23, MAP2K5, FBXO32, PRKCB, RPA1, BUB1, IRAK3, BMP6, NFATC4, CAMK2A, CACNA1I, NFKBIA, PLA2G4B, PPP5C, POLD1, XRCC6, PPP2R5C, YWHAE, SMAD4, NFATC2, MAPK8IP1, PDGFA, MSH2, CDC27, SOX17, IGF1, POLL, FGF19, PPP2CB, CDKN2C, LIG1, KAT2A, E2F2, WNT4, DDIT4, MAPK10, NUMBL, PRKCG, FZD5, FZD8, RALB, STEAP3, DCN, PMS2, PLCB1, IL1B, SIAH1, ENDOG, VEGFC, HSPA2, GDF7, SFRP4, PRKX, CHP1, FGF11, MYD88, RASGRP2, SHISA5, RPS6KA4, CDKN1B, ELK4, PSEN2, LEFTY2, BMP7, EXOG, RAC1, APAF1, DCLRE1C, AKT1, MAPK3, FGF4, RPS6KB2, MAP3K5, PRKACB, RAC2, CSNK1G3, FST, RFC3, PPARD, TSC2, RAC3, E2F5, MAP3K8, ANAPC5, INHBC, HSPA1A, PDGFRB, PRKACG, LEF1, RASGRF2, TFDP2, CSNK1D, FADD, CACNA1D, PSEN1, CSNK1G2, MKNK1, CD82, CCNG2, CDC6, CACNG1, PRKCA, FASLG, CAPN2, PLA2G1B, TP53, FGF18, DFFB, PLK1, CACNG2, WNT8A, IL3, FOXO4, INHBE, NTRK2, NFATC3, CAB39L, ABL1, FGF13, SMAD7, RRM2, ZMAT3, HSPA8, MECOM, DTX1, PLA2G4A, CASP3, NOTCH4, CDKN2B, ANAPC7, RPS6KA2, IL1RAP, WNT2, FLNB, CACNB3, GADD45B, XRCC4, TGFB1, DKK1, VANGL1, STRADA, CDC7, CACNA1S, MTOR, ZFAND5, VEGFD, WIF1, PCNA, SENP2, HES5, CDK7, BDNF, CACNA2D1, DUSP2, POLM, LIG4, MKNK2, PAK2, TNFSF10, CDKN2A, PRKAR2A, DAAM1, ANAPC11, PTPN5, RPTOR, MRAS, TCF7L1, EGFR, FOXO1, KAT2B, FZD7, PLCB2, ZFYVE9, FZD3, SMAD3, PIK3R2, ATR, INS, CACNA1H, TBL1Y, TTK, CACNB4, FZD10, EIF4B, ARRB2, CCNA2, CCNH, AXIN2, CACNA1B, DUSP14, PIK3R1, CCNA1, VEGFA, EI24, TP53AIP1, MST1, WNT6, PITX2, COP1, DUSP16, RPS6KA5, ID3, POLD4, CAMK2D, MDM2, RPS6, HIF1A, CDC42, TGFB3, USP7, CAT, DLL4, CSNK2B, CDC25A, CDK6, FLNA, PPP2R1A, FAS, ZBTB17, MSH3, NKD1, TNFRSF10B, SESN1, ACVR1C, MAP2K3, THBS2, TGFB2, RPS6KA3, AMH, ECSIT, CACNA2D3, SGK1, RALA, ORC3, GADD45A, MCM4, CDK1, RAP1B, SFRP5, ORC5, NRAS, MAML2, FGF6, ROCK1, CAMK2G, RHEB, RBL1, ADGRB1, EGF, PLA2G4E, CHEK2, DUSP1, CCNG1, FGF23, BMPR1B, BMP4, PTCRA, MAPK8IP2, PLA2G6, MAPT, MOS, JUN, BAX, HDAC1, TCF7, PRKAR1A, SSBP1, WNT7B, CDC26, SIRT1, NOTCH3, EP300, CRK, FGFR2, CDC45, RRAS, WNT8B, MAP3K1, RAPGEF2, SKP2, NFAT5, CHD8, TAB2, CHEK1, SMC1B, ATF2, MAX, NOTCH2, BMPR1A, MAML3, CACNB2, TRAF6, DUSP6, RFC2, PTTG1, BMP5, MAPKAPK3, RASGRF1, CDC25C, CSNK2A2, DTX3, FGF1, PLA2G10, PDGFB, WNT3, DNTT, FRAT1, YWHAZ, SOS2, TFDP1, MAP3K7, RPS6KB1, CACNG7, PDGFRA, TP73, CUL1, WNT10B, FZD6, DUSP7, WNT10A, DLL3, MAPK11, RASGRP4, BMP8B, NFATC1, FOXO3, ACVR1, HSPA1B, PLCB4, SMAD2, CD14, DKK4, NOTCH1, RHOA, NTF3, ARRB1, MLH1, PORCN, PRKACA, VANGL2, STK11, FGF10, PLA2G3, TNFRSF10C, MCM5, RBL2, JAG2, IKBKB, SFRP1, WNT11, SMAD6, RPRM, CTBP1, IL1A, ORC2, PPP3R2, FGFR1, MEF2C, MCM3, SERPINE1, BCL2, CACNA1A, PLA2G5, FGFR4, BTRC, CAMK2B, DKK2, CHRD, DUSP4, NOG, PIDD1, LRP5, APC2, PTPN7, PPP2CA, TBL1XR1, MAP3K12, CASP7, SMURF2, CSNK1A1, CASP8, CAPN1, CACNG3, INHBA, FZD1, RPA3
Column: 41525_2022_313_MOESM4_ESM.xlsx-Supplementary_Data_3e-Supplementary_Data_3e_11_KEGG_genesets_related_to_tumorigenesis_See_also_Fig_3c; 41525_2022_313_MOESM4_ESM.xlsx-Supplementary_Data_3f-Supplementary_Data_3f_Overall_contributions_of_PCA_loading_components_See_also_Fig_3c
Caption: the pathway enrichment of corresponding tissues. Detailed information on analyzed pathways is summarized in **Supplementary Data 3a**  Supplementary Data 3

Genes (47): EGFR, PLXNB2, GNA13, FGFR2, BCL2L11, DDX3X, CHD4, FLT3, TLR4, APOB, PLCB4, PPP6C, CARD11, ACVR2A, CTNNB1, EEF2, TCF12, PTPRD, TET2, AXIN1, KRT222, EPAS1, CUL1, PLCG1, KEAP1, FOXA2, RARA, SMARCA1, RB1, RPL22, ZMYM2, RPS6KA3, MACF1, LATS2, LEMD2, MLH1, MGMT, PHF6, BCOR, RET, JAK3, ZBTB20, FGFR3, DMD, MSH3, PIK3R1, SMARCA4
Column: 41525_2022_313_MOESM5_ESM.xlsx-Supplementary_Data_4b-Unnamed_1
Caption: and genetic process pathways accounted for the onset of this SIC case (Fig. 4a; **Supplementary Data 4a**)  Supplementary Data 4

Genes (20): ERBB3, SMAD4, RFC1, MECOM, UNCX, GRIN2D, FBXW7, SMC3, APC, NSD1, PTPDC1, TP53, KMT2D, ZFHX3, MYCN, APOB, PRKAR1A, PIK3CA, KRAS, PBRM1
Column: 41525_2022_313_MOESM3_ESM.xlsx-Supplementary_Data_2c-Supplementary_Data_2c_Pathogeneity_of_overall_mutations_in_SNU-6685_patients_and_derivatives_See_also_Fig_2a
Caption: derivatives using whole-exome sequencing (WES). The detailed yield of sequencing experiments is summarized in **Supplementary Data 2a**  Supplementary Data 2

Genes (25): NSD1, FLNA, MYH9, PRKAR1A, KMT2D, ERBB3, MYCN, UNCX, FBXW7, APC, TP53, PBRM1, GRIN2D, MECOM, RFC1, KRAS, SOX9, KMT2C, ZFHX3, PIK3CA, PTPDC1, NCOR1, APOB, SMC3, SMAD4
Column: 41525_2022_313_MOESM3_ESM.xlsx-Supplementary_Data_2d-Unnamed_2
Caption: derivatives using whole-exome sequencing (WES). The detailed yield of sequencing experiments is summarized in **Supplementary Data 2a**  Supplementary Data 2

Genes (54): SUFU, APC, FLNA, RFC1, FOXO6, NOTCH2, MAPT, PIK3CA, RNASEH1, NOTCH3, CDC27, TNFRSF10C, SORBS1, PLCB2, NCOR2, SESN3, CTNNA1, NFATC2, MST1, PLCB3, MAP4K2, IRAK1, PIDD1, CACNA1F, ERBB3, BMP8B, SMC3, TP53, PRKAR1A, PRKCG, LRP5, CACNA2D4, PRIM2, CACNA1I, CACNA1B, KRAS, MAP4K4, MAP3K4, MECOM, GLI2, VEGFC, RAD52, FGF20, ANAPC1, TTK, FGF7, TAOK3, WNT10B, ZFYVE9, CACNA1E, PIK3CD, SMAD4, CTBP2, RAPGEF2
Column: 41525_2022_313_MOESM3_ESM.xlsx-Supplementary_Data_2e-Supplementary_Data_2e_Variant_allele_frequency_of_11_signaling_pathway_related_genesets_See_also_Fig_2b
Caption: derivatives using whole-exome sequencing (WES). The detailed yield of sequencing experiments is summarized in **Supplementary Data 2a**  Supplementary Data 2

Paper: PMC9296490
